Paper: PMC11828931
Gene lists read by software from the paper's tables and supplementary files (Rummagene). Names were converted to human gene symbols, whatever the organism studied; row order is not kept.

Column: 41531_2025_878_MOESM1_ESM.xlsx-Supplementary_Table_2-Unnamed_1
Genes (975): IDE MCM3 PTPN1 MAPKAPK5 COL1A1 MCOLN1 SIRT3 TPM1 SLC5A6 UBE3C ACLY ERBB2 TMEM50A PTK2 TRAK2 EVL POLG2 SPEN FKBP4 DNAJB6 CASP2 IGFBP3 CDK5R1 GFPT1 DHRS7 EBNA1BP2 NCOA3 PSMB8 PNP LAMA3 RPS5 MTFR1 LYRM1 NR1H2 SMARCA4 HSPD1 HDGFL3 STX1A CCNF BIRC2 PTPRF FYN PUF60 PTK2B PSME2 TRIB1 PTPRK ABL1 USP7 PRPF4 TIAM1 PPARG CDC25B TLE1 RPS6 IER3 GNB5 HERPUD1 SLC2A6 SLC35F2 STK10 CDCA4 ID2 GAA NOSIP ADGRG1 DNMT3A PPARD CD44 USP1 USP14 EDEM1 PPP2R3C CIAO3 RAI14 HDAC2 P4HA2 SCP2 GAPDH ST3GAL5 STXBP2 TSPAN6 MYBL2 HLA-DMA LYPLA1 SENP6 LRRC41 SLC75A1 FAH PPP1R13B RXYLT1 CASK C2CD2L NUP93 CTNNAL1 EED ZNF589 STAT5B CDC20 NT5DC2 CAT ARID5B YME1L1 RHEB HDAC6 PAK1 WDR7 TBC1D31 ME2 MAST2 GPER1 ELAVL1 DDR1 NUCB2 EAPP UBE2A APOE RNF167 SKP1 SMNDC1 HACD3 KCNK1 DAXX PSME1 TIMM17B RBM34 HTATSF1 POLE2 TRIB3 TWF2 AARS1 VPS28 PLP2 TSPAN4 SDHB NISCH IKZF1 PSMG1 RAE1 DLD LIG1 CEBPZ MACF1 GNAS SUV39H1 COL4A1 FGFR2 SKIC8 BLCAP CALU ALDOA BZW2 MIF PTPRC ENOSF1 VAT1 RBM15B CEBPA ATF1 PHGDH CHN1 CCND1 PLCB3 CD40 THAP11 H2BC21 TSEN2 TRIM13 PAF1 NR3C1 PRKCQ MPC2 TEX10 CCNE2 NR2F6 DNAJB2 HEATR1 DDX10 TIMELESS SCAND1 FKBP14 TIMM22 FCHO1 CHEK1 CCL2 NFIL3 ITFG1 RPS6KA1 CYTH1 CTSD LAGE3 MAP7 ETV1 ZNF586 PGM1 RGS2 CLTC CRK DSG2 TCERG1 ARL4C C2CD2 TRIM2 TFAP2A GPATCH8 REEP5 DNM1 STAP2 CHEK2 USP22 MYL9 NUP88 CDC25A ALDH7A1 BAG3 GNPDA1 MPZL1 AXIN1 PIK3R3 ATG3 DNAJC15 SPRED2 STAMBP ARPP19 CTSL KHDC4 GALE NPEPL1 MYCBP PRKCD EZH2 TM9SF2 IGF2R BNIP3L ADO PYCR1 INTS3 BAMBI ZNF395 ATP11B HES1 DRAP1 AKT1 SQOR CRYZ SMARCD2 POLR2K NRAS POLR2I SERPINE1 SOX4 TICAM1 FEZ2 HOOK2 STAT1 FGFR4 MSH6 EGF SPDEF PDIA5 SORBS3 RPA1 ARHGEF12 HPRT1 CDK7 PAX8 ZMYM2 TLK2 SHB BLVRA MYLK PARP1 CAMSAP2 PLEKHJ1 PWP1 PARP2 DUSP14 SYNE2 ISOC1 TATDN2 CGRRF1 MRPL12 GPC1 HMGCR UBE3B POLD4 NUP85 NOL3 IKBKE LPAR2 ITGB5 SLC25A46 ABHD4 GHR CHMP4A ATP1B1 GNAI1 MALT1 PIK3C2B XBP1 TBXA2R FUT1 PCNA SLC1A4 ZMIZ1 TOPBP1 PROS1 CPNE3 GNA15 DNTTIP2 SCYL3 CCNB1 TSPAN3 DDIT4 PYGL PLSCR1 GNA11 NENF PPP2R5E PCBD1 CHIC2 TOMM70 CDKN2A RAD51C ATP6V1D MEST FBXL12 ENOPH1 FOXO4 PSMD4 PAFAH1B3 RAP1GAP HMOX1 EXT1 TIPARP IFRD2 E2F2 MAMLD1 BPHL LRPAP1 COQ8A VAPB MAT2A GRB7 LOXL1 C2CD5 MAPK13 FAM20B RASA1 GET1 EGR1 CERK MAPK1IP1L IGHMBP2 MEF2C P4HTM NGRN ZNF451 RALB IKBKB CCNA1 MAN2B1 CAST CASP10 STX4 MMP2 CASP3 HK1 IARS2 DYNLT3 HAT1 COG7 MAPKAPK2 FPGS MRPS16 ST6GALNAC2 PIK3R4 CDK6 ADRB2 MTF2 DECR1 SNX11 LIPA MSRA STUB1 PDLIM1 TRAM2 ZW10 COG4 PLA2G4A STXBP1 RNH1 TJP1 ZNF274 EML3 MAP4K4 HMGA2 EXOSC4 PRR7 AKAP8L PDGFA SNCA BACE2 CENPE TCTA CTTN TMEM97 CDC45 ACOT9 HSD17B11 IQGAP1 XPNPEP1 DCTD ZFP36 SLC35B1 DNM1L RALA RAB11FIP2 INPP4B OXA1L BID GRWD1 PRSS23 ARNT2 WASF3 KDM5A SLC11A2 EIF4G1 DNMT1 VPS72 SLC35A3 RFNG ZDHHC6 AKR7A2 RAB4A RAB31 LSM5 EPN2 SSBP2 ADGRE5 UTP14A TBP GLRX JMJD6 PGAM1 OXSR1 GDPD5 MBNL2 FBXO21 PIGB KDELR2 GABPB1 IFNAR1 TMED10 EPB41L2 CHMP6 MYCBP2 CRKL PIH1D1 GATA3 LGALS8 NFATC3 CAB39 SNX7 ELAC2 LSM6 APPBP2 HIF1A RB1 TFDP1 PGRMC1 TXNDC9 RFX5 FOXO3 TERF2IP UFM1 FSD1 DNAJA3 TNIP1 ANO10 HLA-DRA PCM1 RTN2 WASHC5 TERT EPRS1 TOR1A GRB10 PIK3C3 PSMD2 IL13RA1 IGF2BP2 CLTB CISD1 CCNA2 MCUR1 SPR KLHDC2 VGLL4 EPHB2 TLR4 NFKB2 TSKU EFCAB14 ZNF318 FIS1 PLA2G15 PRKCH YKT6 PSMD10 DENND2D SGCB ABCF1 HERC6 NFE2L2 UGDH STIMATE TENT4A POP4 PPP2R5A BCL7B PLS1 FRS2 G3BP1 TMEM109 PAFAH1B1 MAP3K4 RFC5 TLCD3A COPS7A PKIG KCTD5 SOCS2 ADH5 MTA1 ZBTB35 NFKBIE XPO7 ST7 CCDC85B GADD45A BLTP2 CSNK1E CEP57 PSMB10 FBXO7 SRC PNKP BIRC5 GOLT1B TOP2A RAD9A PHKB ETS1 LBR GLI2 KAT6A GTF2A2 TPD52L2 TBPL1 DUSP4 UBQLN2 PPIE ELP1 CAPN1 TM9SF3 OXCT1 UBR7 PSRC1 USP6NL CRELD2 LYN KTN1 FOSL1 PRKX ARHGEF2 PECR RBKS SLC35A1 ORC1 PDS5A WIPF2 NIPSNAP1 KAT6B TOMM34 NNT SQSTM1 BDH1 PPOX MAP2K5 KIAA0753 DMTF1 SPP1 NUDCD3 SPTAN1 SLC25A14 APP CASC3 CSNK2A2 PAICS CREG1 BRCA1 CCP110 KEAP1 CCDC92 SLC25A4 FOS NUSAP1 ERO1A EBP MRPS2 CDH3 SMC4 NRIP1 DUSP6 WASHC4 KIF5C TXNRD1 JUN GTPBP8 S100A4 ANXA7 TXLNA WFS1 DUSP11 STMN1 S100A13 SATB1 RAB27A ILK RSU1 BECN1 HSPA1A ABHD6 CEBPD FZD1 H2AZ2 TCEA2 KDM3A SNX13 ECD SYPL1 CSNK1A1 CIRBP CXCR4 CDK2 MAPKAPK3 KLHL9 NUP62 MNAT1 RPN1 FAT1 MINDY1 CRTAP RRS1 PCK2 DNAJB1 PTPN6 AMDHD2 PHKG2 ALAS1 CASP7 ICMT RBM6 SMC3 RPA2 CXCL2 SCRN1 SCCPDH FDFT1 CPSF4 MKNK1 PLK1 CYCS BTK ABCB6 UBE2J1 TBX2 TES ACD ARID4B MLLT11 GFUS PDHX POLR1C SH3BP5 TP53 TCEAL4 KLHL21 SESN1 AGL MUC1 HMGCS1 NFATC4 CBLB FAS MVP MTERF3 CALM3 SACM1L APBB2 CCDC86 KDM5B NOTCH1 ARHGAP1 CD58 DCK RAB21 SPAG4 PFKL COG2 GMNN MRPL19 ADI1 BCL2 GNAI2 NFKBIB CHAC1 MMP1 COPB2 METRN PRUNE1 PTGS2 KIFBP IL4R UBE2L6 PCMT1 SOX2 IL1B LAP3 MELK ABCC5 PMAIP1 ALDOC ACAA1 HSPA8 SLC25A13 SMARCC1 HSD17B10 TESK1 CD320 CANT1 CBR1 CORO1A KIF20A PLSCR3 PIP4K2B RAC2 DAG1 CDK19 SMC1A WDTC1 ASAH1 ADAM10 CLIC4 CCNH VDAC1 SPTLC2 GATA2 RPL39L SYNGR3 BAX CREB1 RRP12 NCAPD2 ERBB3 TIMM9 DPH2 GARRE1 ATP2C1 AURKB EIF4EBP1 ACBD3 CCND3 YTHDF1 FBXO11 GFOD1 DERA CHERP MTHFD2 PRAF2 EPHA3 CLPX B4GAT1 TGFBR2 HSPB1 RPP38 MAPK9 H2BC12 CCNB2 PSIP1 VAV3 CSK ARFIP2 CEMIP2 DDB2 RNMT IPO13 FZD7 TSC22D3 CNPY3 PSMD9 DMAC2L TIMP2 ELOVL6 CSRP1 SCARB1 PPIC NCK1 PIN1 ABCF3 HOMER2 INSIG1 BHLHE40 RRP8 ITGB1BP1 CDK4 PXN TCTN1 GADD45B DDX42 GTF2E2 MBNL1 CNDP2 ICAM3 MBTPS1 CARMIL1 TRAPPC6A PAK6 ANKRD10 ETFB NCK2 CDK1 DFFA NET1 PCCB CNOT4 SUPV3L1 FAIM SYK KIF14 TMCO1 FASTKD5 SLC27A3 PACSIN3 SMAD3 PSMF1 PEX11A PAN2 KIF2C PRKACA RELB RRAGA PIK3CA FHL2 TBC1D9B TRAP1 SNX6 BLMH SNAP25 STK25 RUVBL1 PLEKHM1 NVL KIT PRR15L RALGDS NFKBIA DIPK1A ITGAE EGFR LPGAT1 MOK HTRA1 ATF5 MLEC SHC1 CYB561 ATF6 EDN1 POLB CDKN1A TCFL5 TGFB3 NUP133 SUZ12 NOLC1 ADAT1 RHOA SPAG7 SLC37A4 MICALL1 MBOAT7 LRP10 HOXA10 TARBP1 BUB1B HOXA5 BMP4 GSTZ1 TRAPPC3 DCUN1D4 AKAP8 SFN FOXJ3 CDKN1B HYOU1 RFC2 INPP1 ECH1 CFLAR DHX29 NUDT9 IGF1R PTPN12 ASCC3 TNFRSF21 ATP6V0B RPIA AURKA C5 CDC42 MYC HSPA4 NIT1 HADH HMG20B CIAPIN1 RNPS1 EIF5 PHKA1 LGMN HS2ST1 STAT3 SKIC2 RRP1B COASY NPC1 ACAT2 CTNND1 GLOD4 HEBP1 DUSP22 ICAM1 CHP1 NMT1 LSR NOS3 NPDC1 NSDHL PRKAG2 PAK4 DYRK3 NPRL2 GSTM2 MYO10 DHDDS GRN CBR3 BNIP3 PRCP CLSTN1 UBE2C TP53BP2 DUSP3 TXNL4B BAD DFFB JADE2 ATMIN TP53BP1 PMM2 RPA3 CETN3 PLOD3
